Paper: PMC13597407
Gene lists read by software from the paper's tables and supplementary files (Rummagene). Names were converted to human gene symbols, whatever the organism studied; row order is not kept.

Column: Table1.xlsx-Table4-Table4
Genes (64): ADH1A AGER AIF1 ALDOC ANGPTL1 ANGPTL3 APOA4 APOL1 ARHGEF25 B3GLCT B4GALT2 BDH2 BDNF CCDC134 CCT5 CD300C CFHR3 CHGA CHGB CLN5 CSGALNACT2 DCTD EFNA3 ESAM FKBP1B GOLM1 HSPA1A HSPA1L IL10RB IL17B ITGA2 LAG3 LANCL1 LGALS4 LYPLAL1 MDK MET METTL24 MGP MMP7 MYZAP NCAN NLGN4X NMB NPPB NT5DC3 OLFML3 PAICS PDLIM1 PRCP PTGR3 PTPN9 RAB21 SAA2 SEMA3G SHBG SIRPG STIM1 TIGIT TNFRSF11B UGT1A6 UST VARS1 VSIR

Column: Table1.xlsx-Table4-Unnamed_10
Genes (63): AGER ALDOC ANXA7 APOC3 BDH2 CALCB CNTFR COL6A2 CRYGD CX3CL1 DNAJB12 ECH1 ELMO1 ENO2 EVL F8 GAS1 GAS6 GCKR GPCPD1 HADH HEXB HHIP HSPA1A HSPA1L IGFBP4 IL10RB KCNAB2 LDLRAP1 LSAMP MGAT1 MMP7 MXRA8 NME2 NMT2 NNMT NRP1 NT5DC3 NUDT5 OLFML3 PDCD6IP PDGFD PDLIM4 PGM1 PLXNA1 POLM PRDX6 PSME1 PTPN9 SELP SEMA4C SORD STUB1 SVEP1 TEPSIN THYN1 TMEM132B TNR TPI1 TREML1 UCMA VARS1 VWF

Column: Table1.xlsx-Table5-Table5
Genes (155): ACHE ACY3 AGER AGXT AIF1 ALDH5A1 ANGPTL1 ANGPTL3 APBB1IP APOE APOL1 ARHGEF5 BCAM BCL2L15 BLNK BTN2A1 CASP3 CCL20 CD300A CD63 CD69 CDH2 CDH6 CES2 CFB CFH CFHR2 CFHR5 CFI CFP CHGA CLEC1A CLEC6A CLPS COL18A1 CPVL CRELD2 CTRL CXCL11 DDAH1 DHRS4L2 DNAJA4 DPEP1 EDAR EDDM3B EFHD1 EFNA1 EPHB6 ESAM ESYT2 F11R F13B F2 F7 FABP6 FCGR2B FGFR2 GAL GALNT7 GP1BB GPC5 GPR15LG GUSB GZMA HAVCR2 HEPH ICAM1 ICAM4 ICAM5 IDUA IGFBP6 IL10RB IL34 IL7R INHBB ITGB7 KLK11 KLK15 KLK6 LACTB2 LAG3 LCN15 LCP1 LEPR LILRA3 LILRA6 LILRB1 LRRC37A2 LTA LTB LY75 LY9 MAP2 MARCO MMP1 MMP7 MMP9 MOG MPI MUC13 NELL1 NEO1 NFKB1 NID2 NUDT5 OCLN PAG1 PCSK7 PDZD2 PGLYRP2 PHYKPL PIBF1 PILRA PILRB PKD2 PLG PLTP PON2 PSAPL1 PSG1 PSMG3 PTPRZ1 QSOX1 RAB11FIP3 REG4 RWDD1 S100A13 SCGN SHBG SIGLEC5 SIGLEC6 SNED1 SOD2 SPTLC1 SRPX SSC4D SUSD4 TBC1D23 TIGIT TIMP3 TLR3 TLR4 TMEM25 TNFRSF12A TNFSF10 TNFSF14 TNXB TP53 TPPP3 TRIM40 USP28 VIT VSIR VTI1A WARS1

Column: Table1.xlsx-Table5-Unnamed_10
Genes (100): A1BG AFP AGER AGT APOA1 APOE ART5 ATRAID BAG3 BCAM BCHE BCL2L15 BTN2A1 BTN3A2 CA12 CARHSP1 CCL2 CD302 CD63 CD69 CD86 CFB CLPS CLUL1 CRELD2 CRYGD CTBS CTSB DNM1 DSG4 EBAG9 EDAR ELAC1 F7 FAM171B FAP FCER1A FLRT2 GAS6 GNAS GPIHBP1 HLA-E HMBS ISM1 ITGA11 KIR2DL3 KLK11 KLK14 LDLRAP1 LRP11 LSP1 LTA LTA4H LTB MAP2 MARCO MBL2 MCFD2 MMP7 NRP1 PACS2 PCDH1 PKN3 PPP2R5A PRDX6 PSME1 PSME2 PXDNL RARRES1 RBPMS2 RGMA RSPO3 RTN4IP1 SCARF1 SCLY SELP SHMT1 SIGLEC10 SLC39A5 SNX18 SORD SPINT2 STAT2 STX16 SUSD1 THBD TIMM10 TNFRSF19 TNFSF11 TNR TPPP3 TRIM40 TXNRD1 UROS UXS1 VAT1 VCAN VEGFD VIT ZP3

Column: Table1.xlsx-Table6-Table6
Genes (61): ADGRF5 ADH1A ALDOC ANGPTL1 APOA4 APOE ARHGEF25 ARPC1B ARSK ART4 B3GLCT B4GALT2 CFHR2 CLN5 CST4 CXCL11 CXCL16 DARS1 EGLN1 EPHB6 F2 F7 FAM20B FGFR1 FKBP1B GOLM1 HAPLN1 ICAM4 ICAM5 ITGA2 IVD KIAA2013 LILRA3 LYPLAL1 MGP MTHFD2 MYZAP NID2 NQO1 NSF NT5DC3 PCBD1 PCSK7 PDLIM1 PILRA PLTP POFUT1 PRCP PRSS2 PRTN3 PTGR3 RSPO3 SAA2 SEMA3G SERPINA10 SIRPG SWAP70 TCEA2 UGT1A6 VPS26A VSIR

Column: Table1.xlsx-Table6-Unnamed_10
Genes (50): ACOT8 ADA2 ALDOC APOE ATOX1 BCHE CD300A CEMIP2 COL6A1 COL6A2 CRYGD CTSB DDT DNAJB12 ECH1 ESAM EVL F7 FAM20B GCKR GPC6 GPCPD1 GXYLT1 HADH HEXB HHIP ITIH4 KCNAB2 KIAA2013 KYAT3 LDLRAP1 NRP1 NT5DC3 PCBD1 PDCD6IP PDLIM4 PLD3 PLXND1 POLM POMGNT2 PSG3 RSPO3 RTN4IP1 SERPINH1 SHMT1 SORD SPINK7 TEPSIN TMEM106A UNC45A

Column: Table1.xlsx-Table7-Unnamed_1
Genes (12): AGER APOE CFB CFHR2 CFHR3 F13B HSPA1A HSPA1L LTA LTB TNXB VARS1

Column: Table1.xlsx-Table9-Unnamed_1
Genes (13): AGER APOE CFB CFHR2 CFHR3 EDAR F13B HSPA1A HSPA1L LTA LTB TNXB VARS1
